Paper: PMC5869594
Gene lists read by software from the paper's tables and supplementary files (Rummagene). Names were converted to human gene symbols, whatever the organism studied; row order is not kept.

Column: 41598_2018_22535_MOESM2_ESM.xls-Suppl_Table_2-Unnamed_1
Caption: Supplementary Dataset
Genes (32): HSP90AA1 UBC NEDD4L VHL MAPK14 SNAP23 CASP8 JUN HDAC3 BARD1 CDC20 CDK7 PPP2CA MTOR TERF1 SHC1 XRCC6 ELAVL1 MDM2 HDAC1 RELA SKP2 NOTCH1 SUMO2 CDC27 TAB2 SMAD2 FANCA CRK MED1 CUL1 HGS

Column: 41598_2018_22535_MOESM2_ESM.xls-Suppl_Table_2-Unnamed_6
Caption: Supplementary Dataset
Genes (61): PPP1CB RAPGEF1 IGF2 SMAD3 PPP2R5D COP1 TBL1XR1 PLCG2 BCAR1 MED17 DUSP4 TAB2 MAD2L1 CDK8 XRCC5 PGAM1 NOTCH1 BUB1B FOXO4 CALM1 PDK1 NPAS2 CYBRD1 POLB JUN HK3 NFKBIA PML UBE2Q1 PPP2CA HSD17B4 FANCE ACD LHCGR EIF4EBP1 STAM2 NEDD4L SCNN1B SMAD2 PPP2R5C SP1 VHL FBXO5 SKP1 MED1 GAB1 SHC1 SKI RIPK1 PIK3R3 GPD1L PIK3CB MAML1 TRAT1 CASP8 NCOR1 GTF2H3 EDNRA RPS6KB1 CDC27 VAMP2

Column: 41598_2018_22535_MOESM2_ESM.xls-Suppl_Table_3-Unnamed_2
Caption: Supplementary Dataset
Genes (867): GPATCH8 ZNF292 RIMS1 TTPAL KSR1 RPL36AL TNFSF13B LAMA1 LRP6 MKRN3 WDR5B MYL4 RLIM SCN5A RNF103 EXOSC7 PGF TRAPPC2 NRXN1 MFAP2 EIF2B5 KCNK4 GABPB1 HBA2 TRAPPC3 MRE11 ACP1 STAU1 DDX42 ZMPSTE24 ILF2 ATP5MC2 SRCIN1 GBE1 AGPS CENPI RIGI SRSF3 KLK3 LAMA5 LAPTM4A SF3B1 RNF150 DYNC2H1 FGFBP1 TMEM54 APOC1 VCAN PEX13 BGN TRAPPC11 ARRB2 HLA-DMB HNRNPA1 HAUS3 FZD7 RNF115 KGD4 PTP4A1 RAP1B DGKG CD101 COG2 CENPP DPH1 GJC2 RAP1A PPP6R2 RPS11 EIF3D RTCB RAB5A LAMP1 PCLO PGBD5 RAB6A AMPD3 RBM7 MSTN CD81 CENPN MTCH1 CENPK ANKH GDF6 PIK3R4 NMT1 RPS3A RPS20 ITFG2 GTSE1 VTI1A RAB3IL1 PI4KA MPZL1 DEK YTHDC1 ACVR1C TOP1 SPTBN4 RSRC2 GSKIP CYB5R1 AHSG SNU13 RPS15A CROCC UBE2H TRAPPC9 SUPT16H PLCG2 PEX2 DHRS4 PCGF1 ICAM2 IGSF8 MRPL10 SNTG1 NBPF11 RAB11FIP2 IP6K1 FKBP3 MRPS11 TRIM32 BPIFA1 ADH4 KCNJ4 ZNF276 IL34 PEX11B CELSR3 MIEF2 TNFRSF8 BSN ABCD2 STXBP3 RAB34 SCG2 UBE2V1 RAB36 AGTPBP1 NADK2 SH3GLB1 ZHX2 NPM3 RPL7 CLCA2 GABBR1 TBC1D1 PTCD3 GNPAT NAPA PTPRCAP CENPU RAB3IP DLG1 IL4 EDN1 SLC7A5 CBY1 RPL31 C6orf15 OAS3 RAD51C TRAPPC12 ZNF804A EMC7 LRRC1 BAMBI YIF1A KCNAB2 COG6 RPL35 CFB PACS1 ALKBH2 NEMF WBP11 SPG7 RMND5B RAB11A MLF1 FCGR2B RPL17 SCGN VAMP2 TRAPPC2L MUC4 PER2 BTBD8 PRPF38A ZRANB2 FTSJ3 KCNA1 RNF185 HSPG2 TRAPPC10 VAMP1 ZNF212 ERC1 TSPAN6 GDF5 GCH1 SNAP29 FAR1 CNP RPL9 PDXK MAGEF1 MOGAT2 MYT1 CALU UBE2W CENPQ ALB R3HDM1 NPPC FCGRT DGKD UTP15 UNC13D RNF111 SPIN2A STX5 SHC1 IQGAP2 SPATA31A7 HNRNPR UNC13B RPS19 TUBG2 RAB25 CENPT RNF10 SYT1 PRMT1 RHOB BMP6 CFD COG7 LYPLAL1 TADA2A SNRPB2 HNRNPDL ERCC6L PIP4K2B BMP4 FBXO2 CENPL CD82 WDR83OS S100A9 ELP5 CEBPG ENG SLC25A5 GRIK3 SYTL1 MRPS14 CNRIP1 MRPL28 RBM39 EZH1 PRKAR1B SON SEC62 CCKBR UTP4 LDB3 TRAPPC6A PXMP2 TRIM11 SDAD1 ZPR1 SFMBT1 RAB3B PIK3C3 SNAP25 CD63 SERPINF2 ARHGAP20 NPR3 CRY2 CCN1 FNTA TXLNB ERO1A CPB2 HNRNPL SGSM2 OR8D2 GUF1 CYGB TRIO RPRD1B ACKR3 HELT HAVCR1 ARPC2 CHKB TRAPPC13 TRA2A SF3B2 TM9SF4 RAB3A GRIA1 TRIM2 UBE2E2 BTLA RAB6B TRIM26 COL4A3 BRAP ALKBH5 ALS2CL ATP6V0D1 MRPL22 SLC61A1 PIGR SYTL2 SLC33A1 WDR83 SCFD1 PLPP1 MAGEB2 RAB11FIP5 CERS3 FBN1 TNFSF13 GALNT2 RPH3AL NPY1R MVB12A DHX9 SRSF10 MDK PDZRN4 PPFIA1 RGMA TPBG FBXO33 TBC1D23 CHMP2B SRSF5 RPL23 CD48 CSNK1G3 CHMP1A RPL26 U2AF1 TSPAN14 HNRNPU GNL1 THRAP3 NOP58 IKBIP RBM25 MAP1A PMM1 RPH3A VAMP7 OAT TRAPPC4 PF4V1 KPTN ETFB FNBP1L PEX12 POLQ MTX2 E2F6 POLR2A SNRNP40 RAB27B TRAF3 SMAD6 UQCR10 RNPEP PDE6D KIAA0232 CD2AP RPL32 ZNF324 UBD SNRPD1 QRICH1 SYNJ2BP MACROH2A2 PRSS3 AP2S1 PRSS1 SETX LSM6 GRIP2 FBLN2 PLXNB1 MS4A2 PPP1R9B ACVR2B APOBEC3C B4GALT3 SLC2A5 PPIG SYNGAP1 GNL3 MRPL44 SMARCA5 MYDGF HTR2A TNFRSF11A DHX8 PTPRF SEMG1 PEX10 RHOT1 OBSL1 PPME1 ARL15 LGMN ANKRD27 RPL26L1 NKIRAS1 RER1 SLC27A2 ERBIN STX7 ADAR SCMH1 VTI1B CRISPLD2 TNFAIP8 MAGEB6 ATP5MK STX18 CRB1 DDX17 SAG TP53RK VAMP4 SERPINA5 PRRT2 TNFRSF13C NES UBQLN4 KIF20A OPCML RNF152 SPCS2 PROC MTMR1 TRIM38 IL5RA IGF2BP2 LSM3 RSPRY1 LSM5 STX12 CACNA1I GIT1 NPPA MIB1 ZCCHC3 ZC3H7B STX8 GPR21 TRAPPC3L PPFIA4 SYT3 STX6 TRAPPC6B CENPM IER5 ACVRL1 CYSTM1 PSME3IP1 ZFP64 MAP1S CDC14A PLXNB2 MYLK3 IL4R ZNF346 TNFAIP2 CD151 MIA2 IGL ZNF326 PPFIA2 ATP2B4 PRELP LAP3 THG1L PRPF40A F2R PTPRG TRAF5 RETNLB UNC13A RCC2 EXPH5 C4A GARIN5B FUCA1 METTL1 RNF135 SLC9A8 PRB3 TRAPPC8 CTDSP2 GRIN2C STX3 AAK1 SCAF1 PRP4K QTRT2 ABCD1 CACNG2 MAGOH RHO RABGAP1L ZNF8 TOX4 PROS1 CIC CENPH ARID5A NOL11 HOMER1 TRA2B ARHGEF7 BMPR1B NGEF ELN MLPH TRMT1L TRIM14 ATP5PO ZNG1A CNNM4 NSF FAM8A1 SIRT5 AGA RABGGTB FAM162A SOS2 SYT11 RPS6 CABLES1 NOP56 RPS7 FSTL3 PCDH17 SAP18 DZIP3 CGA SNAPC5 EFTUD2 ACADSB PCP4L1 HNRNPK TMEM14C FNTB PPIL1 FLT1 INPP5D ABCD3 HSD17B11 AP4E1 PTP4A2 CLK1 HNRNPD ACTR3 RAB26 NOPCHAP1 YBX1 LPP OR2T6 ANXA3 BMPR1A SPINT1 ULK4 RBMX2 NDUFB4 TRIM41 GRIN1 RPL27A EEF2K MRPS9 RNF138 PAIP1 SYTL4 PTPN11 CDH2 STMN1 LETM1 SV2A EPOR DPP9 SNRPD2 ESYT1 SOAT1 FSHB EPHA2 KIR2DL2 OCA2 PDK3 ACVR1 ITGAL MYRIP ATP13A2 RNF14 SLAMF1 OR3A2 NYNRIN LUC7L PCDHB10 CROT ARAF KIF6 TRAPPC1 RPL14 MYO1C MOCS3 NSUN2 APOBEC4 RAB11FIP1 SFXN1 DYDC2 SNAP23 ZNF135 RPSA CAMTA1 UBL4A SRSF11 TNFRSF4 ARL4C LMO3 PTGFRN STX16 CFH MAGED4 RBMS2 PTPRS RPS5 SEMA4C MFN1 NR2F2 HP1BP3 RAB11FIP4 FUNDC2 SYTL5 SF3A1 PHGDH DCAF16 RPS23 MFAP1 BMP7 DLG4 MUL1 PRPF3 IGDCC4 RPS8 PKIG FCRL3 VAMP3 DHX38 PCDHA2 C12orf57 PEX14 MTUS2 RNF114 ECE1 RAB3C PHF7 SNRNP70 IGSF1 RPL28 PREP GAK PEX19 STX4 CYB5R3 BARD1 SFPQ SACS RPL36A RPL22 HLA-DOB MBNL1 HBEGF SHC3 QSOX1 GOSR1 ABRAXAS1 PEX3 ACVR1B SRSF1 COL8A1 DIDO1 PEX7 UBE2D3 AGFG1 EID2B XRCC2 ATXN1 CDCP1 DOCK5 ANKHD1 RPS25 SPATA24 PEX16 PMEPA1 SMARCAD1 DLGAP3 INHBA PLA2G4F ZKSCAN1 NDUFA12 EDC4 C1orf216 ACAN IFITM1 PRKACB LSM14A CMIP DHX15 SLC51A KRT7 ERC2 PLG THAP3 TLN2 PCDH1 ACTR2 TCTA CRIPT TIMM10B MYO1D PNMA8A TENT5C RPL4 MYO5A LHCGR TYRP1 HNRNPC CD19 FRS2 IGF2BP3 GFRAL GCHFR RFWD3 CSF2RB KIAA2013 BMPR2 SYTL3 OGT KCNE4 UBE2J2 APOC2 DDOST ZCCHC10 STX1B FAM111B SNRPA1 MRPS21 SLC25A17 PJA2 TRMO TDP1 ALDH3A2 ZNF689 BRIX1 RPS16 SRSF6 CHML C7 CD46 VAMP8 ELF5 MTR DYNC1LI2 RAB11FIP3 RNF13 PPFIA3 RC3H1 RNF41 LSP1 NIFK CACNA2D1 RPL29 RPL38 PPP2R5D AGO4 RPS12 WDR26 RIMS2 HAND1 CHODL RAB13 GRIK5 EIF2B2 CBLB CSPG4 PPP1R10 ZNF121 OSTC IFT172 TRIM47 CREB3L2 TREML1 SYNCRIP CENPO PNMA1 PDE4B MLLT6 KCNMA1 RPS26 MSMO1 CR2 SPARC HNRNPM KRIT1 EHD2 SLAMF6 INHBB HNRNPA2B1 NID2 SNW1 ZNF543 ADRA1B ACVR2A STXBP5 SF3B6 RPL21 RPS18 TRAPPC5 BMP2 PCMTD2 IQCB1 CXCR4 TNFRSF14 PLK4 NKTR UBE2D2 NOP16 RAB27A DLL1 INHA CDKN2AIP CALR ATF5 MTERF4 SV2B UBE2E1 HPX STX1A CD9 ARPC5 STX2 RPS27L DHRSX SSR3 DNAJC10 PPARGC1A PNO1 SRRM1

Column: 41598_2018_22535_MOESM2_ESM.xls-Suppl_Table_3-Unnamed_7
Caption: Supplementary Dataset
Genes (48): PROC ARPC5 KCNJ4 SHC1 HBEGF GRIK3 CGA CROT CENPN IFITM1 CSF2RB RPS11 ACVR2B STXBP3 MAGOH CHKB FBN1 EIF2B5 PIK3C3 RIMS1 UBE2D3 RHOB PMEPA1 ABCD3 BGN GABBR1 GRIN2C UBE2H INHBA BMPR1A CACNA2D1 SLC27A2 PLK4 NPPA GALNT2 ALB CRY2 SRSF11 RAP1B RPS15A VAMP2 FSHB SLC9A8 MIB1 PRKAR1B PPP2R5D RAB27A BMPR1B

Column: 41598_2018_22535_MOESM2_ESM.xls-Suppl_Table_6-Unnamed_0
Caption: Supplementary Dataset
Genes (73): HSPB7 QKI RBL1 CDCA2 FANCL CDK18 COL23A1 CMIP PTPRG HACD2 FGF8 ARL8B YEATS2 ARHGEF7 UBE2E2 PLCD3 SUN2 PJA1 DDX17 MRPS23 CSF2RB KATNA1 MIB2 FNIP2 PPARD RCC2 JUND OSTC ERBIN SPHK1 RAP1A CCBE1 GPLD1 IP6K1 PLEKHO2 DOCK5 CITED4 DHX15 H1-0 RNASE2 BZW1 RSRC2 FGFR1 CUX2 MLXIP TMEM106B TLCD3B GPD1L PTPN11 CANX EFTUD2 HSD17B8 SESN1 HSP90AA1 TMEM50A PACS2 BCL2L13 USP53 VAMP5 SLC6A8 LTA RAD51C HSPA4L EBPL PLA2G5 THBS1 PREPL PRRC1 LPGAT1 ARHGEF17 ENOPH1 KIAA1217 IER5

Column: 41598_2018_22535_MOESM2_ESM.xls-Suppl_Table_7-Unnamed_1
Caption: Supplementary Dataset
Genes (48): TRPC4 GNG2 FANCA MTOR FBLN2 TIMP2 SNAP25 RAB27A DLG4 APCS IGF2 LATS1 GTF2A1 TAB2 CRK XRCC6 PEX14 NDEL1 BMPR1B CDCA8 CTNNB1 RBL1 JUN CASP8 ORC2 THBS1 SHC1 SNAP23 GNB5 CDK7 CUL1 BCL2L1 CDC27 MAPK14 SMAD2 VHL MLH1 SMN1 LSM3 HDAC3 TERF1 CDK9 HSP90AA1 HDAC1 SERPINA5 MDFI RELA MED1
